Source: Rummagene, which extracts columns of genes from supplementary tables. Genes are given as human symbols even where the study used another organism, and not in the table's order.

Genes (8): AK7, AKAP4, CEP135, CFAP43, CFAP44, CFAP69, DNAH1, FSIP2
Column: AJA-22-236.nxml--Gene_name
Caption: **Table 3**  Characteristics of the pathogenetic genes in multiple morphological abnormalities of the sperm flagellaDNAH1CFAP43CFAP44AK7AKAP3AKAP4FSIP2CFAP69CEP135

Genes (9): AK7, AKAP3, AKAP4, CEP135, CFAP43, CFAP44, CFAP69, DNAH1, FSIP2
Column: AJA-22-236.nxml--Gene
Caption: **Table 3**  Characteristics of the pathogenetic genes in multiple morphological abnormalities of the sperm flagellaDNAH1CFAP43CFAP44AK7AKAP3AKAP4FSIP2CFAP69CEP135

Paper: PMC7275805
